Paper: PMC7367276
Source: Rummagene, which extracts columns of genes from supplementary tables. Genes are given as human symbols even where the study used another organism, and not in the table's order.

Column: 41598_2020_Article_68752.nxml--Symbol; 41598_2020_Article_68752.nxml--Reference_gene
Caption: each target gene in the osteogenic differentiation process using the primers listed in Table **3**  Primers of target genesPrimePCRSYBR Green Assay(Bio-Rad)POU5F1NANOGALPOCDMP1SOSTTaqman GeneExpression Assay(Applied Biosystems)SP7COL1A1
Genes (14): ACTB, B2M, G6PD, GAPDH, GUSB, HMBS, HPRT1, PGK1, RPL13A, RPLP0, RPS18, TBP, TFRC, YWHAZ

Column: 41598_2020_Article_68752.nxml--Assay
Genes (7): BGLAP, COL1A1, DMP1, NANOG, POU5F1, SOST, SP7
